Paper: PMC7294046
Gene lists read by software from the paper's tables and supplementary files (Rummagene). Names were converted to human gene symbols, whatever the organism studied; row order is not kept.

Column: ijn-15-4001.nxml--Run
Caption: pure drug (data not shown). The calculated results for the permeation parameters presented in **Table 4**  Permeation Parameters for the Release Data of SMV Mucoadhesive Buccal FilmsF1F2F3F4F5F6F7F8F9Opt. FormulationPure Drug Formulation
Genes (7): F7 F2 ATP5PF F8 F3 F9 F5
